Gene lists read by software from the paper's tables and supplementary files (Rummagene). Names were converted to human gene symbols, whatever the organism studied; row order is not kept.

Genes (522): CCN2, STAU2, CYP11B1, NAPA, HLA-DMB, ST6GALNAC2, UQCRQ, FAM171A1, PKN2, POLR3G, PLCG1, VCAM1, CSMD1, GBA1, ATP1B2, PMM1, ECM2, CDC37, DIPK1B, FSD1L, RFXANK, CIITA, IGSF6, IL2RA, BRWD1, CLTCL1, LAMB1, MARCO, ORC5, ELF2, TST, LYN, ACIN1, IL32, RXRA, HLA-DRB4, SON, BMI1, SLC24A4, YIF1B, HLA-DRB5, MAD2L1, PMS2, GNG11, FBXL15, ACSL4, TIAL1, IL12RB2, ZFYVE16, IL1B, TLR4, IGK, EID1, HMMR, ANKRD34B, EVI2B, FHL2, ADAM9, TP53BP2, TCEAL9, PPP1R12A, PRKCZ, PURA, NPTX1, MAT2A, NAE1, H2BC9, OPLAH, NR4A2, TSPAN5, MMP9, PNPLA7, CLEC4C, PSEN1, SLC39A5, FCGR3B, HEBP1, REEP1, CDH1, CXCL6, GYPB, HLA-G, VIPAS39, NOP53, B3GNT5, GPM6B, ARHGDIB, ATP23, LTB4R2, CD4, RIN2, ARRB2, CAPRIN1, RIPK2, C1S, MISP, TMSB10, RAB34, SPTA1, APOBR, IFNA16, JUNB, C5AR1, COL1A1, SLC25A4, SFPQ, MEFV, ARHGAP30, REPIN1, HOXA4, TNS3, CCNJL, PYM1, INO80, SEMA4B, HIKESHI, ATF4, CCT5, CYP2U1, ARHGAP6, C1orf116, ADSL, ROCK1, PTPN6, AQR, BIRC3, RNF128, CD79B, GMNN, GAS1, FLRT2, MAP1S, RETN, RNF170, IL4I1, CXCL12, ACSM3, DUSP1, CD36, CDCA3, TNF, PMEPA1, IL6, IFRD1, RAB18, BOP1, CALM2, C19orf33, OTUD7B, NOMO3, AQP9, MECOM, PEX11G, TMEM45B, FOXA3, DOK2, PRKAR2B, ACOT9, CD7, QTMAN, SLC37A4, APRT, ISG15, SOWAHC, UTP14C, IDO2, POLD4, OXCT1, LIN7A, CD80, SMAD1, TRIM17, CXCL10, SMARCAL1, P2RX5, RAD54L2, DOCK4, KLRK1, XYLT1, LXN, ELAPOR1, KIR2DL1, ZFYVE21, INTS4, HLA-DQA1, HPCAL1, CTPS1, SIGLEC6, ITGA2B, NR2F2, C1GALT1C1, POU4F2, ATP9A, LHFPL6, THBS1, NUP37, PNOC, SYNGR1, VGLL3, MYO1A, GINS2, PAX2, KIF14, STX1A, ATP5PD, ESPL1, CCR7, CIC, CSF1R, FEM1C, BRF1, AIF1, SBDS, TIMELESS, CCL23, HRH4, RAB3B, CLYBL, TYMS, ZNF212, NDUFA8, IFNLR1, IL27, ST3GAL5, RARS2, LAT, AURKA, TRAPPC1, JUN, KIR2DL2, TAPT1, FAP, PDLIM7, TBC1D3C, GLDC, RPA1, GRAMD1C, CDC25A, ZNF700, ACAP1, MSH6, TRIM23, CEMIP, VSTM1, EMC2, ST3GAL2, REL, CD34, EPB42, DYNLRB1, GIPC2, GAL3ST1, LCLAT1, ANP32B, TM9SF1, AR, CRABP2, MS4A4A, HERC5, RAPGEF6, SLC11A1, ANGEL1, C1QA, NDC80, CCR3, FOXO1, ZNHIT1, OPRM1, KMO, IGFBP7, SP110, GNB2, BCL6, HOXA2, ATP8B4, COL1A2, HOXA3, DEK, SERPING1, OAS1, CCDC22, AEN, C1orf35, CDT1, RAB20, MGLL, TIGIT, IFT38, PAXIP1, CLDN2, NPR3, MLLT3, CCNDBP1, LEP, SH3RF1, FBXO22, SEC62, AGAP3, LAMC1, BCL11B, KATNIP, PTGDR, MAP3K11, MIPEP, MYLK, ZBTB32, TPM2, VWF, EXO5, PSMB7, PCGF5, TNFSF13B, MEF2C, TGFB2, SIGIRR, EDN1, CD163L1, IL12RB1, CD200, MORF4L2, CSF3, LCK, ELANE, STXBP3, PAICS, ITM2A, HOXA7, ZNF558, CMTM7, ADRB2, GABRG2, LDB2, MOSPD1, FADS3, BOLA2, SRP9, APCDD1, PDCD1, CAPN13, COPS5, UPF2, SEC63, TOGARAM1, GRHL1, TMOD1, MFAP2, KIF11, SPTLC1, SV2A, DHX38, VWA5A, POLA2, CHL1, CARMIL2, C1QB, PIK3C2A, UQCR10, NEK7, AFF2, CYP3A4, OAS2, PAQR7, CPOX, THEM4, TINAG, CRIPT, RPL8, CLEC2D, CTSV, ST13, BCL2A1, RHOC, IL1A, NUP210, CA2, SPOCK2, ARRDC4, GYPA, SMARCA5, TLR10, VKORC1L1, ZKSCAN3, SP3, ACP2, PRC1, FUT7, PPP1R12C, TNFAIP3, PUM2, CALCA, TNFRSF4, NUP155, OSM, PPP3R1, GZMB, EPHA2, DIDO1, PILRA, JAGN1, WRAP73, CD83, PLEKHA1, PKHD1, TGM2, EZH2, ZSCAN32, COL5A1, ANPEP, CLDN3, KIF26A, HERC4, SF3B6, STAT4, HLA-DRA, CXCR4, PLPP5, APOL3, SASH3, WNT11, HOXA5, MCM10, GP1BB, CCR1, MT1G, COL4A1, SEC22C, TRMT2B, RIGI, HOXC10, CD5, RNF6, IFNA4, WRNIP1, CCDC59, FPR1, H1-10, MAP7D1, EGR1, SLC17A3, SLC6A13, IP6K1, ZNF34, LTB, RAC2, NDFIP2, PLPP1, CLCN7, COL3A1, SLC35A3, BTNL8, AP1S2, GCH1, NUP160, SSU72, NR4A3, PPFIBP2, UTP23, LZTFL1, PEMT, UBE2N, EXOSC1, FCER1G, ATOX1, POT1, EXO1, TOP2A, EIF3F, TLR8, XCL1, EGF, SLC16A14, MAL2, NCAPD2, HLA-DRB1, INHBA, MYO10, KIF19, CDH5, LAPTM5, USP1, LGALS3, ACAT1, SLAMF8, ICAM3, LETMD1, TIMP2, CD247, PALM2AKAP2, EEIG1, TGFB1, YBX1, ATP11C, PTX3, AHI1, YPEL3, ETNK1, CD9, KIR2DS2, PCDHB11, H2AJ, SLC16A4, CEP43, PSMC6, BTN2A1, CYP4F12, AKAP10, IL13RA1, AP2S1, CTR9, CETN3, GPR162, XPO6, CCDC167, BANK1, CYRIA, GRIA4, RNF13, KYNU, SAMD15, IFNA21, TMEM185A, SUPT20H
Column: mmc4.xlsx-Module_gene_list-V8

Genes (508): ARHGAP4, STAP1, LOX, TBL3, DVL2, PIKFYVE, CNPY3, CD9, PDCD2L, ICA1, NUP37, TRIM10, FAF1, PWP1, SULF2, CEP70, MBOAT7, PSMD3, EPCAM, FBXO9, BCL6, LAMB1, LYN, TRAT1, CLEC11A, POLE2, FBXO5, KCTD5, NLRC3, DEFA5, PRKCB, GP1BA, GPR84, CEBPA, AGR2, ITGAL, UROD, SLC17A1, GABBR1, PRKCQ, GOLT1B, ABCB6, TPM4, NUP43, HSPD1, CFI, HPS5, C1orf52, BID, BOK, MTHFD1, PASK, SCRN1, CAPZA1, REEP1, GIT2, DDX60, ARG2, BLK, CCR7, SEMA6A, RELL2, DEFA4, CXCL6, CAV2, LILRB3, UBE2G1, CD69, CTSZ, ARID4A, TBC1D9B, HOXA11, FLNA, RFLNB, CD79A, GRIN2B, CDCA2, TREM2, SH2B3, MAP3K10, CDCA5, GCH1, CTSB, TECR, GALK1, IL12RB1, INPP4B, PSMA4, RAP1B, PLK4, ANPEP, FOXL1, COL1A1, FASLG, TCF12, ATP5MG, G3BP2, MRE11, ZKSCAN4, PHGDH, TSPAN4, FCSK, SPON2, SNRNP200, RLIG1, HIC1, IL1B, TRIM11, GEM, SFN, CEACAM8, SFT2D3, TMEM183A, RNF13, VPS9D1, NOX1, PPBP, MAML1, ICOSLG, HERC5, FGFBP2, UQCRH, THBD, PANK2, SLC1A6, EZH2, SLC38A2, TNFSF12-TNFSF13, EXTL2, ARL6IP1, ST3GAL1, CELSR1, FKBP3, EPS8, GPR171, SLC6A13, KIR2DS3, FAM89A, DCAF15, SPATA20, CEP85, CORO1A, ZBTB25, SATB2, UBE4A, TRPM6, PDE6D, HLA-DRB4, CD7, TMEM268, PPP2R1A, DOK2, ZBTB3, ELMO1, CD24, ERCC6L, PWWP2B, NUP54, ACSL5, LY9, TTN, TMEFF2, TNIP3, GNGT2, MS4A14, GATA3, BCL9, CXCL10, CFAP43, TMEM248, PANK3, COL3A1, HCAR3, ZNF285, GNL3, IFRD2, MRGPRF, MRPS24, CYP3A5, FCRL3, SYNCRIP, ICAM2, SYNJ1, MS4A1, HOXA4, C1orf21, NDUFC2, CLEC5A, PLAU, ASPH, PTAFR, AURKB, TRIM29, HERC2, PLCG2, UBQLN4, NR1H2, RHBDF2, TIE1, HLA-F, SYNPO2, C1QA, GNB2, LRFN4, MOB1A, FUCA2, C5AR1, KIF2C, TRDN, DEK, ROPN1L, ATP11B, SNRPA, DONSON, CCR5, IL4I1, GAL, CKAP2, RFC2, RAPGEFL1, SYT15, CDT1, CCR1, GUCY1A1, ASNSD1, TREML2, PRF1, MYOCD, ITPR3, PSMB8, ATP6V1E1, PRRX1, PEG3, DLGAP5, NUCKS1, CCS, CEP152, ARHGDIA, BLM, SKAP1, YJU2B, COL1A2, DMTN, ATP7B, POR, HTR6, TRIM52, NDFIP2, GLYAT, PLA2G4A, PRELID1, PHF21A, CD58, TRMO, SLC25A51, CAMK4, NHS, CAPRIN1, PLCG1, ITM2A, GIPC2, ELOVL4, CRAT, SH2D4B, CDK5RAP3, KIAA0040, CXCR3, WDR53, ZDHHC17, CD8A, CCN2, NPIPB15, TTL, SPDL1, PYCARD, MMP19, RPS8, RHOA, AP2M1, YTHDC1, CD22, HOXA5, AVPI1, NSUN5, RNMT, WDR45, NOX4, TP53INP1, VCAM1, DDX23, MARK2, PMS1, FAM8A1, ST14, HAVCR1, TUT1, TLK2, MISP, DACT1, PLA2G7, NFKBIB, PFAS, MAPK6, RASGRP1, CCL4L2, NR4A1, GET4, CD86, BTLA, PIGS, GJC2, CHST7, ATF1, DEPP1, CD79B, THRA, CALD1, KIR2DL5B, TMEM177, MS4A3, DDIAS, SORT1, NR1I2, LAT, CEACAM5, P2RY2, TMEM222, HSPA5, C6orf62, CRIM1, TNFAIP2, JUP, FANCL, LILRB2, CD4, DUSP6, TADA3, C7, TNF, FOXO3, HLA-DRB3, INHBA, PDGFRL, KIR2DL1, DIPK1B, GTF3C3, SP2, FUT7, CYP11B1, TLR4, CEBPE, ADGRG5, KIF4A, ARHGAP45, DDC, TWSG1, TPM1, CCR2, BRD1, OSM, CDK1, IL1A, EGF, FBXL15, CD19, TSEN34, HCK, TSPAN7, HSPA4, EBF1, ADAM12, ATR, C1D, RPH3A, ELF4, STEAP4, SCLT1, C3, MAD2L2, TAPBP, KNTC1, OAS3, DYRK1A, NKX2-1, PPOX, B3GNT3, CSTF2T, MRPL43, ADAM8, ARHGEF5, CKAP5, WDTC1, BCAT1, IL1R2, SERPINB9, NAA35, ZDHHC2, NXF3, SERPING1, RASSF6, IGFBP7, CHI3L2, SNRNP40, BHMT, TNFRSF10D, ATF3, ALPL, LCP2, LRRC40, SLC39A5, C1R, PTPN6, YWHAH, PLEKHF2, HOXA2, VPREB3, ERRFI1, ABHD6, IFNA4, SPINT2, CDKN2B, SEC14L2, IGFBP5, CTLA4, NDUFA8, EGR2, BMPR2, GAB2, ATP5PD, KIR2DL4, LUM, OR52K2, ID1, FAM13A, HM13, PAXBP1, ZAP70, SPI1, MYH10, IL6, FRAT2, CHL1, MTO1, PMP22, ANOS1, BACE2, PLEK2, MANEA, NRP1, MPND, CLDN4, ALDH2, DHRS9, LDOC1, NR3C1, POLR2L, VEGFB, LTBR, C1orf54, DPP7, LCP1, TSPAN18, TSPYL6, TCEA1, ATP8B2, EIF2S1, TMT1A, CCR6, IFIT5, NKX2-3, CD6, CPSF6, DNMT1, PDZD8, TRPC3, SEH1L, NDUFS6, MIS12, LMF2, CRISP2, GADD45B, PAQR9, PRL, CALM3, RBFOX1, CLPTM1, FCER1A, PAG1, SNX20, PCNP, RPS9, S100PBP, PLIN4, CCT6A, ADORA3, ANKRD54, VPREB1, MAP4K1, RPN2, SULT1A3, USP18, PRRG4, XPO4, NFX1, ZNF431, ARRB2, RNF6, TPX2
Column: mmc4.xlsx-Module_gene_list-V9

Genes (522): CDC50A, SEPHS1, PDE7A, KCNA5, HLA-DPB1, MRPS21, CSF3R, CD200, COL1A1, TEDC1, FNDC3A, KITLG, HGS, RNASE6, PRSS3, CR1, POLH, C5AR1, TMEM167A, BTBD7, GATAD1, C3, UTRN, TTC21A, PMM2, MLST8, HMBS, HOXA4, FASTKD2, KIR2DL4, ADAMTS20, CTSS, RWDD2A, EPHX4, CNOT7, GMNN, H2AX, RPL13, SACM1L, ADGRF5, CYBB, ORC4, PIP5K1B, HLA-DQA2, PLAUR, CDYL, UCK1, ARHGEF12, H4C8, C2orf15, IKZF5, CAV1, TPD52, HOMER3, DDB1, AGXT2, SERPINB1, TIGD5, ZNF354A, NGRN, GHDC, HHIP, IL1R1, ADSL, CXCL10, GIMAP4, LILRB3, ZNF276, CD7, FBXO8, CCNH, USP9Y, WDR44, CXCL13, BRCA1, PANK4, NUP42, CLDN14, ZNF622, RCE1, PRKCZ, ARFGEF2, ELOVL4, VBP1, FANCG, CDCA7, SNRPF, FAM13B, NEDD4L, IL5RA, PDE4D, UBE2Q1, TSPAN15, HOXC10, GXYLT2, SLC7A9, CHUK, CALCA, PRKCQ, CAMK1, HJURP, FIGNL1, ALKAL2, PRKCD, GUF1, DUSP2, MSI2, CEACAM1, ERP27, IL1B, TASL, HES6, ELK1, TNFAIP2, CD180, CEACAM5, SPOCK2, FAM89B, ZCRB1, RIMS3, HPS1, PTPRC, PTPN6, LRSAM1, CDCA3, MMP2, ANKRD20A1, DEFA5, ID1, PSPH, CXCL12, SPNS1, GMPS, ZNF585A, VPREB3, SEC63, COX8A, TCERG1, USF2, ENTPD5, PVRIG, TBXAS1, DTD2, RAD50, MBOAT7, CCL20, DPYS, EXOC1, SLC44A1, MGST1, SLC31A2, EREG, IFNA14, VAPA, ARHGAP25, ATP5ME, ETS1, HOXA9, RAB13, SLC46A2, NOS1AP, CCDC197, MRPL35, PHLDA2, ADGRG1, JHY, IFIT2, SMIM24, GMPR, SPNS3, SLC5A8, DCN, CCNG1, LBH, PTGS1, HCLS1, BCL6, NSD3, CXCL8, MELK, VCAM1, CC2D2B, EPCAM, ARHGAP19, ELMO2, FOXO4, NECAB1, MS4A1, SKIDA1, SIT1, IL6, MINDY2, KIF15, POLD1, CDC6, UCHL1, TSEN34, KIF21A, ARRDC2, SORBS1, COX7B, SPAG6, GATA3, SUPT20H, PAK1, RNF31, FBXW5, PSMA6, AKT1, LRFN4, NAA16, NEK8, HOXC11, TLN1, ATF3, PTGDR, CHL1, FLNA, PREP, ZYX, CFB, UQCRFS1, KSR1, APOBR, CLU, PTCH1, IGFBP2, BOLA2, L2HGDH, SGPP2, GAMT, GGA1, VPREB1, C7, MAP2K2, FBXO5, PLSCR1, DYRK2, PARP16, POLG, HBEGF, ORM1, CHI3L1, LAMB2, CXCR6, ATF2, ZDHHC24, FCRLB, UGT2B28, CDH3, SNCA, PTGR1, CYP4F22, IFI16, EBAG9, ITGA2B, PEG3, HLA-DRB5, RTN1, IL10, NKX3-1, FAM20C, CD2AP, RANBP6, TRIB1, HACL1, FBLN1, HLA-DQB1, IGFBP7, CREBBP, CNTNAP3B, ZNF462, EFNA4, CD36, CD2, FDPS, CSGALNACT1, TMCC3, DTX3L, UGP2, S1PR5, CRISP3, HOXB4, IFT56, ZFYVE1, LYN, AFF1, SEC24B, MBNL2, RAB5B, TNF, LAMC2, SFRP2, C1orf162, ITGAL, NOD2, HIKESHI, OR2AG1, GAB1, USH1C, DDC, CD177, GPR37, LAMB3, PTGS2, KCNJ15, NT5DC3, GINS2, PF4, PNOC, TPM2, POLD3, UBFD1, KCTD2, MLF2, MEF2C, QTMAN, PERP, SH2D3A, SEC61B, FECH, DUSP1, SLC22A4, NFIA, SUCLG1, GNAI1, ST6GALNAC6, HLA-DRB4, LINS1, CCNC, YAF2, BLNK, CD247, QNG1, TCF7, CYP3A7, POGZ, EHF, SMG8, DDX41, ALDH5A1, GART, TRPC4AP, ZBTB43, H1-2, CCNT2, PIK3C2A, DUSP10, KLHL14, KLHL5, ALDH16A1, FBXL13, TMEM8B, ZNF683, VRK1, SEMA6A, NNMT, FLRT2, ATP7B, LRRC58, MX1, TNFRSF18, BAK1, NIPA2, ALDH1A3, AKR1C4, FASLG, FCN1, CYP4A22, APLP2, FAM13A, ADA, PECAM1, AMER2, CLEC12A, APCDD1, KCTD15, NDUFB5, ANGPTL2, G0S2, KIR3DS1, FBXO21, PSMA5, TSC2, TRIM13, PRKAR2B, TK1, UBD, GOLM2, LDLRAD3, POLR2C, ZKSCAN7, ZNF573, PSRC1, THBS1, HLA-DOA, CLIC4, SRM, FAM153A, AKAP11, LCK, PXYLP1, CIAPIN1, INPP5D, MCEMP1, S100A14, PSD, CEP152, CCR7, IL16, ECM1, UPF3B, ACTL6A, LY86, REPS2, PPP1R12A, PLA2G2D, NUDT14, DHX58, ARHGAP15, CHRNB1, RASAL2, KHDRBS3, ZAP70, CDH1, WDR1, DSN1, NUP188, SPDL1, ATG5, PIAS1, ICAM1, SMPD1, USP18, ORC6, TRAT1, NPIPB3, TTC19, UBE2S, ESM1, BTK, SOX4, CDCA2, OIP5, KLF1, GALK2, NCOR1, NR1H2, CYP4F2, RNASE1, HOXA3, NUP35, PIGB, PKMYT1, PID1, RETN, ATP6V1A, TAFA2, XCL1, FAM120AOS, EIF2S2, RSAD2, TPD52L3, GAS1, GRAP2, RPL30, PAX2, PHC2, ZNF485, AMY2A, ZFP82, COG5, TRPM4, ABCC3, FMR1, PGD, ASRGL1, PYGL, DPM3, LTBP4, ATP1B1, SLC5A10, MEOX2, PPP2R5C, RAD51, DUSP22, LAMB1, CSTF2, NAPA, HADHA, SLC35B3, CD86, TEX9, VIL1, TFAP2C, FCER1G, JAKMIP2, DIAPH3, ARHGAP6, GPHRB, C2, AKR1C3, MAP2K7, SLC35A5, CD6, FFAR2, TUBE1, TIFA, ABLIM1, CENPV, C18orf21, PRICKLE4, CORO1A, PTAFR, FUCA1, ZWILCH, PDRG1, GALNT3, ZNF24, FBXO3, ZNF143, FCRL2
Column: mmc4.xlsx-Module_gene_list-V10

Genes (457): CDC50A, TMEM237, MOGS, KLRK1, ZNF274, PSMC2, KIR2DS1, TMEM138, GFRA4, DHRS3, ATP7B, LGALS12, BLVRA, HTRA1, EFCAB14, RFXANK, CCDC85B, RNF167, PLEKHA2, MS4A1, WASF3, EXOSC3, PPP1R12A, GATA3, SPAST, SLCO5A1, CCL5, HLA-DRB4, DUSP1, PLCG1, MELK, SNAI2, SH2D1A, ECT2, LTN1, PSMB3, HRK, CNIH4, RHOG, SF3B1, LRMDA, EIF3F, IL32, MAP1A, MYBL1, MRPL20, DET1, GFRA3, ZFAND6, CXCR1, VASP, SLC33A2, LGALS1, PRR14, TSPAN8, SLA2, SAA1, GIMAP6, NCAM1, RPS7, CDCA7, BLNK, ORC3, CRYGS, IL1B, CHFR, MMRN1, ENTPD4, CSNK2B, CCT5, MYL4, HOXC10, CDC5L, PCK2, NUP205, PRIM1, SLC22A2, PTGDS, MEIS2, CCNC, TPD52, NR4A2, KNSTRN, SLC26A3, DSTN, ZSCAN18, ZMYND11, ZNF792, USH1C, ESRP1, BATF2, RANBP1, HSPE1, TAL1, TMEM98, SMPD3, ZNF282, DTL, CDK14, MYOCD, P2RX5, DDX47, PBX1, AKAP11, RFX3, CD79A, IFNGR2, ANO6, PCNX3, FKBP14, GAA, THAP12, VTI1A, NRP1, RNF6, SIPA1, TNS1, DSC2, CORO1A, TTR, ACSBG1, BPNT1, CFB, NEMF, HOXA3, LARGE1, PIP5K1B, SLC25A1, CLDN23, ARID4B, RAB21, YWHAZ, MBNL3, BASP1, ATPAF2, ALAS2, USP4, MAGOH, CCR7, CYBRD1, FOSL1, PAGE2, PLA2G4C, NUP85, HS3ST3B1, ALDH3A2, BZW1, MYOM2, AKAP9, LILRB1, SERINC3, SF1, UROD, PRICKLE1, ACSM5, EEF2K, MAPRE3, NAPA, EIF4A1, NCAPH, NAV1, ARHGAP29, SLC1A3, KANK2, BTK, IFNA10, IL15RA, FCRL5, CMSS1, ATP5MG, ERCC6L, TRAF6, RAB40B, TNFRSF9, PKIA, KLF5, TMPO, KLHL18, COL23A1, GFRA1, EFCAB5, BUB1, JAK3, COG1, SCGB3A1, GIT1, NLRP12, KMO, H2BC18, GP9, PLN, C5AR1, POLD3, HIKESHI, CENPE, ZNF256, KIF2A, CCR9, KIR3DL1, NUP160, AKR1C3, SLC11A1, ARHGDIB, LCK, DEFB1, CCDC167, DUSP14, IL1R2, FGA, EPC1, TNFRSF1B, CXCL12, CHORDC1, CAPS2, PRPSAP1, CD59, TNFAIP3, TOP2A, IFIT1, GYPA, UPRT, ABCE1, MPDZ, BBS9, PCLAF, JAM3, ZC3H3, SERTAD3, MBNL2, HPS6, CHI3L2, CLPTM1, DAPK1, MRPL47, CD3D, NMUR1, TIPE3, SLMAP, ZNF383, DNAAF9, SKP2, THBS2, PALLD, VPS37C, ECHS1, DHX16, TRIM27, GATA1, PKMYT1, C17orf75, COX6B1, COL3A1, PPP6C, LYN, CDC7, ARAF, MISP, NLRC4, VWF, FBXW11, EOGT, PYCR1, DNM2, SAMSN1, MMP9, EPS8L3, NR4A3, DEFA5, TTC1, KIAA0319L, CENPN, KIF4A, CLK1, MAP7D1, SMARCAL1, RPL6, KLF6, FES, CD9, SLAMF7, GABBR1, ARHGDIA, ATP7A, DUS1L, TRIB1, SLC31A2, COX7C, METRNL, ACRBP, GRAP2, FNDC3A, TLR4, CTHRC1, DAZAP1, ZIK1, TSC2, ALG13, SON, SNAPC4, TSPAN2, SH2B1, PCSK5, ERG28, SEC23A, FGF18, PARPBP, AK4, NUF2, CCL23, CAMK2N1, SLC35A5, CCL21, ZNF706, RNF138, PPARGC1B, CMTM8, CAMK1D, ZNG1E, ATF1, MED8, CD8A, SLC25A26, NLRP3, MAP3K11, ST13, YWHAB, DHX34, CLDN7, CCRL2, FBXW7, CYB5D1, PDPR, HSF5, GINS1, CELA1, BRD2, STRADB, UBR1, HLA-DMA, GIPC2, CXCL8, GSN, TTC16, SOD2, MBP, SUMO3, BCOR, MCEMP1, NDUFB11, EHHADH, ROCK1, TRIM4, STMN1, ADAM9, PGA3, TMOD1, RSAD2, RPL3, SMARCD1, NRBP1, MGST1, PILRA, CSF3R, CALD1, BOLA2B, PFAS, IVNS1ABP, S100A8, GNG8, RELB, BUD31, LY96, HASPIN, KRR1, BIK, C8orf48, PTX3, PODN, SLC38A6, IL1A, TNFSF13B, ATP5PO, VPS4B, NDST1, HOXA9, TF, PTPRC, HBZ, ARMC9, FEV, OR2C3, UNC93B1, MAPK8IP2, JAZF1, CEP63, SLC16A3, TIAM2, SPNS3, BCL2, S100PBP, BCL11B, PLPP5, SIT1, CCR5, HP, SAP30L, YWHAE, SLC6A13, BANK1, CAV2, SPTBN1, PLEKHF2, PTBP2, POLD1, TAP1, CDCA8, CCR10, INTS12, PRF1, ST14, TRAF3IP3, PSMC6, USP16, HSPBAP1, ARIH2, KYNU, PLXDC2, GGPS1, TNIK, CLDN3, BBS4, ITM2C, S100A12, TNF, PEX6, GPX1, TUBE1, CGRRF1, AAMP, CTNNA1, RNF26, SULT1A3, SSR3, AIF1, HEMGN, GNAT2, MTA2, APEH, CLDN2, DTX3, CD4, ADCYAP1, NFE2, AK2, F2RL1, CRAT, IREB2
Column: mmc4.xlsx-Module_gene_list-V11

Genes (404): SCIMP, MCTS1, RSAD2, CCNC, HLA-DRB1, LRRC1, TBC1D17, ZNF638, BLNK, NFAT5, AGMAT, MMP1, ADAP2, PGA5, ADAMTS1, ATP5F1A, NRP1, NUCB1, CNOT3, GSTK1, GFRA3, SIRPG, RAB43, APOBR, WIPI1, RMI1, BEST1, RPL31, TRAF1, NPIPB3, LAMB2, ASPM, CDCA7, IQGAP3, NFKB2, LAMP3, ITGA2B, A1CF, PRKCQ, PADI2, HSPA1L, MARCKS, CD38, PAN3, USP46, IFIT1, FCGR2B, ATF1, CDC45, ZCCHC24, LMOD1, PIAS2, POLR2K, SRC, CD79A, RNF139, CARD9, NCAPG2, OGT, AVPR2, ABLIM3, ST3GAL3, DEFA5, HCAR3, HPCAL1, KLRF1, RAD23A, SPTSSA, SLC60A2, SRP54, TLR8, RRAGB, HOXA9, CHAF1A, C5AR1, MTX1, NR2F6, NR1H2, WRN, CLDN4, ABCA8, MYB, ARHGDIB, COX6B1, CD8A, HLA-DPB1, ARMCX5, LPGAT1, VKORC1L1, CD2, RRM1, FNDC3A, ZNF789, ZMYM5, CYTH1, CD200, SIRPA, UNK, H3-3A, SSBP1, RRAGD, TMEM141, OPA3, PPP2R5C, SULF1, GTF2H2, FCRL2, SKA1, IFNA16, LRRK2, MYL9, KIT, PTP4A2, E2F6, E2F8, ZNF3, BCR, MTMR8, NDUFAF4, NTSR1, RTL8A, CMIP, ADAM10, FABP1, NUP43, RNF6, ELP4, SP100, CXCL8, CYP4F3, PPEF2, EDNRA, CUL5, NHLRC2, PCYOX1L, HTR3B, CXCR6, ZYX, KIAA1958, TMEM263, PKP3, RAD51C, TNFAIP6, LSM10, EPCAM, E2F1, DPM2, ABCC2, SLC31A2, DPEP2, CD151, DAAM2, SNAP23, GMPS, CCNF, MEIS1, CDCA4, NOMO1, MTIF3, RRM2, CIP2A, FOXP1, CXCR3, MRPL15, C11orf87, ARHGAP9, SERPINA1, DIPK1B, EPB41, FBXW4, SIGIRR, MGAT4B, GPC6, BST2, ARL5A, UQCRQ, PIM3, KIAA1143, STK26, COL17A1, EXOSC2, FZD1, HLA-DRB3, SEC22B, SYPL1, VPS26A, RPE, EDNRB, POLDIP3, LAT, CENPM, PCIF1, PILRA, BUB1B, KIAA0319L, TIMP2, PTPRC, SELENON, SLTM, GRIN1, PMEL, SH3KBP1, ADSL, LAMC1, FSTL1, CXCL13, TMEM169, CRNKL1, PGLYRP1, ACBD3, SIGLEC1, JAM3, PRG2, FOXL1, TRPV4, DMWD, SAV1, MPZL1, CAPN1, IBA57, ZNFX1, POLD3, SACM1L, AKAP11, IRX3, RPL27A, SOX7, CHAF1B, DEAF1, GNRH1, CCL20, BMPR2, BIVM, TPM1, MIF, TNFRSF4, HNRNPU, PHF1, SNX20, GP5, HBEGF, GAPDH, PRIM2, NPY, STK32B, LPCAT2, GPR171, MUCL3, DPY30, SERINC3, CDC6, KAT2B, P2RX5, PABIR1, SAA2, MED1, KCNK5, NBPF1, CXCR5, CHRM1, ACTN1, RCSD1, ARL4C, NCAM2, CD3E, CXCL12, MLF2, HEPACAM2, MLH1, TTC19, MCCC2, MMP8, PIK3C2A, NUP35, LDAH, TMEM259, PNPLA8, VPS4B, CCR7, PRKDC, DUSP3, H2BC21, ACP5, KCNV2, ZAP70, TNS1, COL3A1, GMNN, HHIP, PGGHG, CAMTA1, ADAMTS20, DTNBP1, SLC3A1, MAPRE2, CXCL10, TUFM, ZNF630, RANBP2, ZGPAT, IL22RA1, DNAJB14, NBEAL2, CENPP, CAV2, IFT43, HERC6, PPDPF, RBAK, NIF3L1, LUM, CTTN, SDC4, ZKSCAN4, NDUFB6, SPTY2D1, PUM3, PIK3C3, TMEM243, MAP3K3, CORO1A, STAG3, PPP1R14D, LILRB2, RUFY3, SERPINE1, SFT2D1, RAB27B, DPP4, HLA-DQB1, KIR2DL5A, BLVRB, H4C12, SLC35D1, MCM4, PLEKHJ1, GMDS, RBMS2, FLNA, DNM2, TNC, DUSP2, KIF2C, AAMDC, ACMSD, CNTNAP2, VPREB1, TBC1D4, CNBP, NUP37, ABHD17A, ZBTB33, GIMAP6, ROM1, CREB3, CCNA2, SLC8A1, CPPED1, SEMA4A, ACSM2A, SLC14A1, RELB, NDUFA11, PAK1, FIG4, ING4, RABGAP1, F11R, LCK, PAWR, VPREB3, GPRIN3, ATP6V0C, MNX1, MRPL30, C2orf42, CYP3A5, COX6C, LIX1L, TES, ERI2, DHRS4, FUBP1, CRISP3, BAGE, MAL, NAT8, EIF3G, KCNIP4, LRRC28, KDM5D, TAF1L, PRKAB1, ZNF586, NFAM1, IFIT3, DUSP1, SNRPD2, ZNF511, MYO1F, ATP11C, IFNG, CD247, OSBPL5
Column: mmc4.xlsx-Module_gene_list-V12

Genes (372): ATF2, PSMA7, CLPTM1L, TRIP13, SARM1, POLR3B, DPYD, PHLDA1, IFITM1, FBXO4, NPIPB15, SLC4A1, SIT1, MMRN1, QTGAL, STK3, ATF7IP2, HOOK2, TACSTD2, H2AC8, NUP35, CELSR3, GGH, BTLA, TMEM176B, FAR2, TMEM237, ANAPC15, MCM4, CCN2, SCAMP1, CD79A, ATG12, ARHGAP25, DLC1, GNLY, CD180, ABCB4, EPS8, CKAP2L, ZFAND1, CDK14, AFAP1L2, LTB, SSH2, EXOC3, UBE2M, WASHC5, TXNDC11, SPIN1, TRAPPC8, DNM2, BANK1, XRCC1, MIF, FOSL2, TMBIM4, PIN1, TP53I3, CYCS, CD74, PSTPIP2, SOX4, SERPINA1, GNG8, ITGB2, CA4, ANPEP, CR2, TRABD2A, CAV1, U2AF2, RBM3, MS4A4A, DYNAP, ATRX, EBI3, ERCC6L, RGL4, E2F5, ST7, TOR1AIP1, ZNF652, ITGB1BP1, MXD1, TTYH2, NR1H2, PPP1R9B, HGS, PKM, ACSM2B, ALKBH2, NFKB2, SLC1A7, CINP, SH3RF3, COL11A1, CHI3L2, PLA2G7, LYL1, PAPOLA, PMS1, AHCYL1, RAB13, GP6, GPN1, KIR3DL3, KLRF1, HEPH, METTL15, LYN, TSPAN3, ACTR3, TAGLN, LEF1, FDXR, KIR2DL4, HLA-DQA1, KPNA2, NDUFC1, TNIP3, CD151, SATB1, CEACAM7, HBEGF, OAS1, SLC6A12, HMGB1, VPREB3, FBXO11, JCHAIN, TMEM80, UQCRH, MPC2, PIK3R4, TTLL3, PAK2, DBNDD1, CLPTM1, ADCYAP1, PKHD1L1, NID2, NSD3, TBX10, AEBP1, ABCA3, CCR2, TMEM208, ZC3H7A, NOD1, PLXND1, SOX30, TYW2, CBX6, SLC12A7, CXCL11, GFRA3, LCMT2, CHN2, CCL3L1, ZNF641, ATAD2, GSN, MAFF, AMT, CDCA7, PTPN11, PRAM1, ERCC1, CLRN3, DCK, TLR7, POLR2J, NHLH2, SLC6A13, LRRN3, PEG3, SESN3, PCNA, KCTD20, CENPK, ZNF136, ZMYND10, AMFR, HLA-DRB1, FMR1, NKX2-3, PHF12, RPS6KB1, TXNDC5, IGSF6, AURKB, DISC1, TIPARP, MS4A1, SEMA5B, ITSN1, JUP, HSD17B4, STEAP3, TALDO1, ICOS, FCGR1A, TYROBP, CAVIN1, MORF4L2, PTPRCAP, PTGDR2, ITGA2B, POU4F2, MS4A3, MPIG6B, E2F7, NLRP7, PSMA3, CDCA5, S100A4, ZAP70, SGMS1, PLXNB2, CHCHD3, KRT19, PSD, TUBG1, BTK, CBY1, AP1S2, ZMYND19, CYP11B1, RAD54L, EPS15L1, NUP43, ALDH6A1, R3HDM1, RITA1, PMEPA1, LGALS4, ELOVL6, CCNE2, SYNE2, AQP1, LINGO1, CLIP4, MIXL1, POMP, RPA3, IFNA7, IFNA14, FARSA, ATF3, PRIM1, TECR, KGD4, MGP, RAD51C, TGM2, TLN2, YPEL4, ZNF345, EEF1B2, PIP4K2B, HMG20B, CTDSPL, ACTR10, UQCRFS1, TSC2, TGFBR3, RFC2, CCNC, NR4A2, CD3G, IL1B, PRKAR1B, NIBAN1, ADAMTS20, FOSB, VBP1, SPNS1, AGGF1, CFP, PPP1R12A, KIR2DL3, MPDZ, SCAMP2, PHF11, JKAMP, LGMN, NUDT2, SREK1, IFIT2, C2, USP18, ITSN2, GATC, ASPM, SNX14, LAT, CD3E, FGG, TRPM4, ABCG1, MTNAP1, USH2A, GPR34, TNF, MATK, PRPF6, IGFBP7, ADAM12, RXRA, NR1H3, LCK, NADK2, CDH1, PTRH1, MFAP3L, EIF1B, CETN2, VAC14, MICU2, TMX1, CTDSP1, LTO1, PF4, FGF5, FBXO9, OSBP2, CASD1, KRIT1, HOMER3, VCL, SOX6, DNAJB12, ACAD10, SLC25A17, GNB4, GDF1, CXCL2, CEACAM6, TVP23B, GP1BA, EIF2B2, IFI30, SEH1L, BLTP1, SLC25A3, EVI2B, FBXW2, EMP2, MTCH1, LIG1, CTCF, C1S, GOSR1, MRPL42, MAFG, GHSR, SMCO4, RACGAP1, HLA-E, SZRD1, MYOZ2, STAB1, IFI44L, JADE2, CD46, TMEM158, SYNGR1, CREB5, ZNF573, ZYX, GIMAP6
Column: mmc4.xlsx-Module_gene_list-V13

Genes (342): HK3, NBEAL2, IL6, HM13, SPOCK2, CFH, EGF, ZNF80, C9orf72, GNB1L, EXO1, XAF1, STX17, BANK1, ATP2C2, PPP1R3A, YAP1, DIABLO, ZNF503, BRAT1, PDE4B, TROAP, CLDN7, ZNF839, RRM1, LRRK1, TRAPPC2, PDZK1IP1, NOCT, KIF27, CORO2B, FBL, GATA1, GAL3ST1, CUL5, PEX11B, TAB3, MMP1, SMARCC1, NPY, ZNF789, NR1D2, MEIS2, PSMC5, FCAR, TGFA, SLC15A3, SLC30A5, GTF2H3, RCL1, DBN1, CD3E, ACSBG1, HMGN3, XPO5, BRINP2, AXIN2, IGF2, PPIL4, IFIT1, GATAD2A, MGAM, ANXA7, RPL36, CITED4, SOX6, NAT8, IL18RAP, TUBG2, ZFP3, CTSL, LPL, TMPRSS3, KLF10, FAM89A, ARSL, BTNL3, SIGLEC5, RNF14, MLYCD, SAMD4B, LRR1, PCNX1, NID1, TIRAP, CLTA, KRT1, UBE2V2, COL5A1, DPP4, RBM28, GABARAP, PPP1R12A, ZXDC, CTNNB1, RNF6, A2M, CST3, IKZF2, TACR3, GIMAP6, LRP1, ACTA2, AKIRIN1, TNRC6A, HSPBP1, ANPEP, GMPR, SNRPE, EBI3, ENG, TMEM45B, MYH3, GLYR1, S1PR5, PLCD1, MRPS26, FIRRM, AFF3, OAS3, CHIT1, ZFP37, GNPDA2, EPCAM, NUP88, B4GALT1, CDCA8, GABRB1, RECK, IFNA10, TIPRL, CACNA2D2, KIR3DL1, ELP3, PGM1, CHEK1, USE1, PSEN2, ABCD1, NIBAN3, COXFA4L3, SH3KBP1, BRD4, ACAP1, PSD3, PHLPP2, PRKCQ, FNBP1, TPM1, NUCB1, FZD8, SLC35A3, CCL23, HS3ST3B1, LDHA, STAT4, MSRB1, ADARB1, COL6A3, PTPN4, CLCA4, BCL2, DUSP4, C1GALT1, ACP6, AP2M1, APLP1, GTF2A1L, CDK1, THADA, ANXA2, F11, PDCD7, C2orf69, COQ10A, MACF1, VDAC1, TMEM260, POP5, TSC2, SORT1, PDE12, FANCD2, CNTNAP3B, ARHGDIA, FOXN1, KCNN3, OXCT2, RAI14, SDR39U1, BCLAF1, PLXNB2, AVEN, INTS5, ARK2C, POLR2F, AFAP1, MS4A3, HMOX1, FANCI, ARMC1, ESAM, FAH, GPR35, ADAM12, CAPS, NUDT16, HLA-DPA1, USP4, PTPN22, LYRM2, H3C6, HAUS7, CCM2L, FBXO5, REPS2, SLC35D4, RGMA, NDUFA2, MS4A1, FCRL3, PRXL2B, NOB1, CXCL11, PALD1, PITPNC1, BDP1, PLN, RANBP2, CCDC125, SETD2, TGM6, TMEM144, CYTL1, HLA-DMB, C1S, SLC35A1, ZNF644, ARHGAP6, SFSWAP, DCSTAMP, ITGAD, PPTC7, NEK3, DNAJC21, HMGCS2, MPEG1, HSBP1, MBNL1, DCAF1, LRRC37A, SACM1L, ATF3, ZNF516, S100A11, ZBED5, AURKB, MYL9, A3GALT2, CD200, PRDX3, TNFRSF9, TFDP2, UHMK1, KDR, HIPK3, IFNA14, OIP5, TJAP1, CTSS, PHKB, SLC40A1, MPLKIP, NDNF, ZNF451, SDCBP, NKG7, RRM2, CD28, RPL35A, RYBP, TRAT1, NDUFS7, HPRT1, TOP2A, DTYMK, SMNDC1, BNIP2, TRIM49, RAD51AP1, CCL15, GNAS, CCNA1, DERL3, CLEC2L, ALMS1, POLE2, B2M, KNL1, AGL, CAST, CPNE2, ITGB8, CDCA5, POLR2I, SMIM43, ACTR6, CCT6A, GNB4, LYPLA2, NUP155, MEF2C, SFXN3, CCL20, ITIH4, BCL3, UQCRC1, RFC3, OSER1, PLGLB1, GATA3, TTC1, RAB40C, SMC3, SLC6A12, ABCB6, CBX3, CDKN1A, PDZRN3, HGS, S1PR1, ABHD17A, UBQLNL, CSF1R, TIMP2, VSIG1, TGFB1I1, IL1A, COX7B, ZNF550, SMG1, RBM38
Column: mmc4.xlsx-Module_gene_list-V14

Genes (308): BCL2L14, ILF3, RSRP1, PALS1, ATP6V1C1, MDFIC, FGR, CD40LG, GBF1, EEF1B2, EIF2AK2, RAPH1, TNRC6B, ITGB5, PLOD2, CDK6, ACMSD, TMEM38B, ANKRD36, VAPA, DYSF, MAN2A2, GSTM4, SNAPC5, AMPD3, SIDT2, FBXO32, NFKB1, CCR7, ISOC2, CCDC9B, PCOLCE, ATP5F1D, SLC35A5, TNXB, SLFN11, IFI44, SIPA1, PSMC6, NFE2, C1R, TPM1, ADH7, SMARCA5, HOXB13, MXI1, GNB2, ATP7B, ALAS2, MGAM, PLIN5, GPR180, BCL3, RAB36, SEMA4A, ITLN1, TANK, PLPBP, CDC6, PLEKHA3, DNAI7, FBXO33, CCDC112, TTLL4, GATA3, ATP6V1D, RAD21, RUVBL1, LRBA, DPYS, KIR3DL1, KIR2DS4, NDC80, MOXD1, RNF144B, TFDP1, CNR1, TEDC2, ABI3, LRP10, UTP11, SGF29, TNFSF14, PLIN3, SDC2, METRNL, POLR2J, LAMP5, CLEC2D, GUCY2C, RCAN3, ITGB3, DFFA, SH2B1, NIPBL, UBASH3A, EVI2B, CEP76, COX6A1, VWA8, DDX28, RBM14, STAU1, ZNF441, ABHD17A, COL16A1, CENPO, IFNA16, PLEKHF1, SIT1, MCM2, MTMR11, SLC11A2, SIRPG, RBM33, ATXN1L, NDUFS8, DNM2, WDR47, LAMB3, ESPL1, CHERP, HARS1, P2RX5, CENPI, GSE1, SLC38A1, DCSTAMP, DUSP22, SLC15A3, TRA, ZFP14, CSRP2, HLA-DRB5, RANBP6, GLMP, PFDN6, ITPR3, RPS27, THBS2, GABRB1, LARP7, AIF1, SNTB2, IPO13, YAF2, PML, FCRL1, IRAK3, COL8A2, HP1BP3, RASSF1, RPS27L, FMR1, IL2RB, SPTBN1, ECT2, LGALSL, TPST2, KCNMB1, DPP3, CUL5, IL22RA2, HLX, HELB, NME7, DUS4L, ACADM, NFKB2, PBX2, BCL6, SLC36A1, KIR2DL5A, OR12D3, CXCL13, TBXA2R, POLD3, FGF14, RNF138, GLRX2, RPL29, VDAC3, NUDCD2, CHRNA10, ELF3, AGFG1, AP3M2, INF2, NR2C1, ZNF33A, DHCR24, VAV2, ARHGAP4, THBS1, CLTB, PPP1R16B, FCRL5, ATP1B3, TXNL4B, PTX3, CXCL10, NUDT1, NTAQ1, SERPINB2, LGALS4, ARID4B, BCL2, REEP1, ECI2, ZNF226, IGFBP3, KAT6B, HIBCH, SNCA, PIAS2, MAN2C1, SEH1L, BRWD1, OPA1, FBXL20, RIPK2, ATP1B2, ARMC1, S100A11, CXCL11, MBNL1, STK10, BTK, MAFB, KPNA2, DCP1A, MEFV, TTC7B, H4C5, TLN1, SLC27A2, INS-IGF2, NAP1L3, RSPRY1, CD72, SPAG9, TRIM10, UBE2T, BAG5, FUT7, BRCA1, MCM10, COLEC12, TMEM79, ADD1, NUCB1, IL1R1, TBL2, NEBL, HM13, SNX27, TPT1, RAD51, SPATA6, SCMH1, THY1, TXK, SLC17A3, AURKA, CEBPA, SNRPN, CD5L, MMP1, SUMF2, C1QA, C11orf24, ALOX12, IL1R2, SMARCAD1, ABCF3, CCNE1, RBP7, PLPP5, ZNF799, CAV2, KIR2DS5, TLR8, ANKRD13D, GEM, CYP4A22, ABCA2, AP1G2, BRD2, ZNF343, CFAP410, LRRC19, PRKCQ, RO60, UBE2C, CXCR6, TRAT1, MZT2A, ADGRG3, SRSF1, STRADB, ITGA7, ZNF101, CCDC25, ZBTB45, JAM3, HMG20B, KRABD4, ST3GAL6
Column: mmc4.xlsx-Module_gene_list-V15

Genes (289): ZNF83, C21orf91, PRC1, ATF2, PPP1CA, CDC14B, H2AC4, DUSP2, POPDC3, AQP9, SLAMF1, KIR2DS5, EXOSC6, MGAT2, GLRX5, PTK2, ENPP5, STAT5A, PAPSS2, CLDN3, RHNO1, IMMP2L, SCNN1D, ASAP2, HNF4G, ZNF205, LARP1B, NAV1, MAP1LC3B, COL5A2, ZWINT, TRIM49, AATF, GPBP1L1, RANBP1, CCNY, ROBO3, IFT88, IL18RAP, KCNQ1, APOBEC3F, KIR3DL3, LIN9, GPR132, CXCL13, TYMS, H2BC26, GPX3, AIF1, SLAMF7, SPARC, ERBIN, SGMS1, FPR1, CD160, PLOD1, ITM2A, TMEM106C, SLC67A1, ACTL6A, SHLD2, ADPRM, PCLAF, BTN2A2, DPY19L4, BCL3, WFDC1, FOXM1, TCF12, CLK1, ZPBP, CEP41, BRCA2, PIGG, KCNJ15, IGBP1, GPR27, MYO7A, WSB1, MS4A1, EMC9, CSF1R, CDC42EP2, MS4A7, SELPLG, CPNE5, NDUFS4, CENPQ, ALPP, NELFE, MMS19, IPO11, HLA-DMA, NCR3LG1, MAL, CIT, SLC33A1, U2AF1L4, GPR25, SERPINA10, TBC1D10B, BMI1, CD72, SLC4A8, CBFB, MAOB, ANAPC10, C7, CYB561, RBM10, SLC4A7, CIDEB, APEH, SNAP47, NOLC1, RAP2C, ASIC4, COL9A2, PROK2, NR3C1, AQP12A, TAGLN, DSCAML1, BZW1, AP3B2, RPL14, ANXA3, GFOD2, FHIP1B, RPL11, CAPN1, RC3H1, SCCPDH, CEP128, ILRUN, DONSON, PDE8A, TXLNB, GNB4, HHEX, MRPL45, COX7C, DGAT2, BTK, DYNC1H1, BDNF, COPZ1, RETN, RIOK1, CCNE2, BLOC1S5, GYS1, PTPRCAP, ESAM, PDIK1L, RFX7, TMPRSS2, CENPH, CDH1, LYZ, RALGPS2, ABAT, SNX20, VAMP1, ATP6V1F, P2RY13, YEATS4, SLC36A1, PRR11, UBE2E2, GGTA1, CASP6, ATL1, C3, TCF4, DDX3Y, SP3, HSD17B8, ZBTB17, SLC4A2, RNASE6, GH1, HGS, HLA-DQA1, HIBADH, NR1H2, TMEM45B, PRIM1, ANK3, KLRD1, ASRGL1, TMEM205, SGPP2, VIL1, CYP11B1, WDR74, RPA3, TMED6, WDR90, PCOLCE2, GNAI2, GAL3ST1, MAFB, FLNA, RHD, OAS2, RHOG, LRRC8A, ST3GAL6, ITK, AIM2, CYP4F2, MILR1, BLNK, SKIDA1, IL1B, SPP1, FCRL2, GP1BB, SERPING1, ICOS, PAFAH1B3, BACH2, SSPN, SLCO4C1, RABGGTA, JAG1, KIR3DL1, ODAD4, STOM, CDKN1B, HLA-DOA, TINAG, STON1, DNAJB12, NKAIN4, G3BP2, MED16, LRFN4, C5, SLC35D3, CENPN, KLF5, PPP1R15B, ZBTB5, RNF175, AURKA, SLC16A5, PEG3, NLRP7, WEE1, LMAN2, HBD, SMARCA5, IVD, DEPDC1B, CDK8, ATP6AP2, HACD3, SP140, PHKB, RPL28, ITGAX, AKTIP, FOS, SOCS3, NKAP, IFNA10, HYCC2, COPB2, COL1A2, DCTN6, TLR6, TRIP4, OIP5, CCNI, SCAND1, SHPRH, FCHO2, IFNA14, KLHL21, SAMD13, PLEK, ARG1, DUSP10, CCZ1, GPR55, NID2, SERPINA1
Column: mmc4.xlsx-Module_gene_list-V16

Paper: PMC11381778 (part 2 of 6)
